Source: Rummagene, which extracts columns of genes from supplementary tables. Genes are given as human symbols even where the study used another organism, and not in the table's order.

Genes (8): C2, C3, C7, CFB, CFH, CFHR1, CFHR3, CFI
Column: JIR2014-483960.nxml--Complement-related_gene
Caption: reveal both protective and detrimental characteristics, depending on the phase of the disease (see **Table 1**)  Summary of single-nucleotide polymorphisms in genes related to complement system that are associated with increased or decreased risk of AMD developmentC2/CFB locusCFBC2C3C7CFHCFIARMS2/HTRA1CFHR1CFHR3

Paper: PMC4168147
